Paper: PMC12017221 (part 2 of 4)
Gene lists read by software from the paper's tables and supplementary files (Rummagene). Names were converted to human gene symbols, whatever the organism studied; row order is not kept.

Column: 5566180.f1.pdf-38-CP
Genes (77): ADAMTSL2, ARF4, ARL4D, ART4, ATXN3, BOLA1, BPGM, C9, CCDC126, CD14, CHI3L2, CPB2, CPXM1, CRP, CRYZ, CTSZ, DNAJB6, ENPP6, ENPP7, ENTPD6, EPHA10, EPHA4, F13B, FCRL3, FGFR1, FN1, GALNT13, GFRA1, GFUS, GPCPD1, GPNMB, GZMK, HEBP1, HMBS, IDH1, IFNL3, IGFBP1, IGFBP2, IL1R1, INSL5, ITIH2, KREMEN1, LTF, MCL1, MGAT4B, NAAA, NADK, NLGN2, NT5C, NTNG1, OLA1, OMG, PCDH9, PIK3CG, PMM1, POFUT3, PSAP, PSMB4, PTGDS, RGS18, RHOC, ROR2, SEMA4D, SERPINB8, SERPINE2, SHBG, SPINK1, SPINK5, SPINK6, ST3GAL1, TAC1, TLR2, TNFSF12, UCMA, UROD, VEGFC, VTA1

Column: 5566180.f1.pdf-39-VASN_1
Genes (77): A4GNT, ADGRE2, AKR1C3, APOB, ASPH, B4GALT2, BID, C5, CBR1, CCL15, CCN3, CCN5, CD59, CHGA, CHI3L1, CLEC12A, CLSTN2, COL6A2, COLEC12, CST5, DBI, DKK3, DTD2, ENO3, ENPP5, ENTPD1, EPHA2, ESD, FAM3B, FCER2, FCN2, FSTL5, GCLM, GLUL, GOLM1, GRAMD1C, GREM1, GUK1, HAVCR1, HGD, IDI1, IGF2R, IGFBP5, IGFBP7, IL12RB1, IL17B, IL20RA, IL6R, INHBC, KL, LMAN2L, LRRC32, METTL24, MFAP2, MMP7, NELL1, NID2, OLFML3, PCSK9, PLG, PLXNC1, PSME2, PYGL, RARRES1, RIGI, SCUBE3, SIGLEC5, SIRPB1, SPINK4, ST13, ST3GAL6, STIM1, THBS1, TNFRSF1A, UST, VWA1, WFIKKN1

Column: 5566180.f1.pdf-40-LRP11
Genes (40): AGTPBP1, ARHGAP45, C1QC, CAMK2D, CCL5, CD177, CD68, COCH, DKK1, ECH1, ENPP2, FSTL1, FSTL4, FUT8, GAA, GDF15, GKN2, HABP4, HYAL1, IGLL1, IL22, INHBC, LDLRAP1, LILRB1, LSAMP, MMP12, MMP19, NHEJ1, NMRK1, PDE5A, PDGFRA, PGM2, PLEK, PPIC, PYY, SMPD1, SPARC, TEC, TFPI, THSD1

Column: 5566180.f1.pdf-40-LRP11_1
Genes (76): ACY1, ADPRS, AMBP, ARHGAP45, ATP1B2, B4GALT1, B4GALT7, C1QC, CACNA2D3, CAMK2D, CCL5, CD177, CD274, CD33, CD68, CDNF, CHRDL2, CMPK1, CNTFR, COCH, CRISP2, DKK1, DNAJB11, DNAJC10, ECH1, ENPP2, FSTL1, FSTL4, FTL, FUT8, GAA, GDF15, GKN2, GZMM, HABP4, HYAL1, IGLL1, IL22, INHBC, ITIH4, KIRREL2, LAMC2, LAP3, LCN2, LDLRAP1, LGALS2, LILRB1, LSAMP, MANSC4, MMP12, MMP19, NHEJ1, NMRK1, PDE5A, PDGFRA, PFKM, PGM2, PLA2G12B, PLEK, PLXNB2, PPIC, PPP1R1A, PYY, RCAN1, SIGLEC9, SMPD1, SNCA, SPARC, SUB1, SVEP1, TEC, TFPI, THSD1, TMEM106B, TPM4, VWF

Column: 5566180.f1.pdf-41-EBI3
Genes (77): ACADSB, ADAM9, APOA5, APOM, CA8, CAT, CHST15, CRH, CRYBB1, CTSH, CTSS, CXCL16, DDOST, DNAJB1, ECI2, ENDOU, FAM151A, FAM177A1, FAM20B, FCRL4, FN1, FSTL3, GBP2, GCKR, GFRAL, GLIPR2, GNPTG, GOLM1, GP6, GSN, HLA-DQA2, HRG, IGF1R, IRF3, KNG1, LRRTM2, MCEE, MGAT2, MMP2, NANS, NT5C2, NTM, OBP2B, OLFM1, PAWR, PDE5A, PHPT1, PLOD2, PRDX6, PREP, PRSS57, RBM17, REG3A, RGMB, RNASE2, ROBO1, ROBO2, RRM2B, RTN4IP1, SEMA3E, SERPINB4, SERPINF2, SLITRK3, SPON2, SRA1, SULT2A1, TFF2, TFF3, TMEM132A, TNFAIP8, TPSB2, UBE2F, UBLCP1, UPP1, WARS1, WBP2, XXYLT1

Column: 5566180.f1.pdf-42-GSTZ1
Genes (77): A1BG, ACAN, ACYP2, ADI1, ALDH2, ANGPT1, ANXA4, APMAP, ARG1, ASF1A, BDNF, C5, CBLN1, CCDC134, CCL25, CD7, CEACAM8, CHL1, CHST4, CLEC11A, CLEC3B, CNDP1, COL15A1, CST2, CST7, CYB5R2, DUSP28, EPHA5, EPHB2, ERO1B, FABP4, FAP, FBLN1, FOLR2, FOLR3, FUT3, GBP1, GIP, HPGDS, HSPG2, ICAM5, KLK11, KPNA2, LRP8, MAGI2, MANBA, MICA, MRC2, NT5C3B, PGLYRP3, PKM, PLEKHA7, PLTP, PLXNA1, PNLIP, PPA2, PSG5, RRM1, RTN4R, S100A12, SCGB3A1, SCT, SELPLG, SEMA6A, SIRPA, SLPI, SNPH, SPON1, STAMBPL1, STX7, TAFA5, TEPSIN, TIE1, TPST2, UNC5C, VAV1, VSIR

Column: 5566180.f1.pdf-43-ASPN_1
Genes (76): ABO, ALDH3A1, AMY1A, ANGPTL1, ARFIP1, BCAT2, BMP1, BOC, BTD, C1QTNF5, C3, C7, CA11, CAMP, CCDC80, CCL28, CCNH, CELA2A, CHIT1, CKMT1A, CTSE, EFEMP1, FAIM, FCGR2A, FGFR1, GBP2, GM2A, GRN, GSS, HGFAC, HLA-DQA2, KCNAB2, KDR, KLC1, LCT, LEFTY2, LRRC4B, MAPKAPK2, MICA, MINPP1, MTHFSD, NAGLU, NCAM1, NNMT, NPTXR, NQO2, NRP1, NRXN3, NUDT1, NUDT5, OVCA2, PAK4, PARP1, PCNP, PDGFA, PDGFRA, POMGNT2, PRDX1, PSAPL1, QPCT, RNASE3, RNASET2, SCARA5, SDSL, SELL, SEMA3G, SEMA4A, SFRP4, SLITRK5, STAT3, TAPBP, TCEA2, TIGIT, TNR, ULK3, VTN

Column: 5566180.f1.pdf-44-SRI
Genes (77): A4GALT, ACAN, ADGRE2, ADK, AIF1, ALDOC, AMBP, ANGPTL1, APOA1, APOE, B4GALT1, BPIFA2, CASP3, CD14, CD59, CDCP1, CDHR5, CDKN2D, CNTNAP2, COL28A1, COLEC12, CR1, CRAT, CXCL1, DEFB1, EFNA5, EIF1AD, ELANE, EPHB1, ESS2, FABP4, FAM20B, FTL, GATM, GRHPR, HAGH, IGSF3, ITIH5, LDHB, LRRTM2, MFAP4, MPO, NCR3, OAF, PCSK1, PEBP1, PPID, PPIH, PRKCA, PROK2, PRPSAP1, QSOX2, RAB21, ROBO1, SAA1, SAR1A, SCARF2, SERPING1, SH3BP2, SIGLEC1, SLAMF6, SNX1, SPHK1, SPINT1, SPOCK2, TAGLN2, TBCE, TEK, THBS2, TIE1, TIMP4, TLR3, TMEFF1, TXNL4B, UBASH3B, UPP1, VNN2

Column: 5566180.f1.pdf-45-AKR1B1
Genes (77): ACP1, ADH5, AGT, ALCAM, AMY2A, AOC1, APMAP, ASAH2, AZGP1, BTNL9, CA12, CACYBP, CCL8, CCN4, CD46, CES1, CHI3L1, CLEC11A, COL18A1, CRYGD, CST1, DARS2, DCLK1, DTYMK, EFNB2, ERBB3, FCGR3A, FCMR, FCN1, FLT4, GLTPD2, GPC6, HEXIM2, HINT1, HK2, HNRNPAB, HRG, HTN3, ICAM1, IGFLR1, IGSF8, IL12B, IL1R1, INHBC, ITPKA, KREMEN1, LILRA6, LRP8, LRRC32, LYPD3, MAPRE2, MATN2, MDGA2, MET, MFNG, MXRA8, NPNT, NRCAM, NT5M, NUDCD3, P4HB, PDLIM4, PMM1, PSME2, PXDN, PYGL, RBP1, RBP7, RELT, REXO2, RSPO4, SHH, ST3GAL6, TAPBPL, TES, TP53I3, UCMA

Column: 5566180.f1.pdf-46-CILP2_1
Genes (77): ADAMTS13, ADI1, AKR7A3, AP2A2, ART3, BCL10, C1QTNF9, C9, CA6, CAPG, CCL22, CD209, CKMT2, CLPS, CNPY3, CNTN2, CPOX, CRISPLD2, CTSZ, CXCL16, CXCL5, CYTL1, DNAJA4, ERAP2, FBLN5, GFRA1, GLRX, GNLY, GRAP, GSN, GSTA1, HDHD2, IFNL3, IL15RA, IL2RA, ITIH1, KDR, KIR2DL4, KLK7, LDLRAP1, LGALS3, LRIG3, LRP11, LYZ, NOTCH1, NQO1, OGN, PDE5A, PDGFD, PGM2, PGP, PLA2R1, PNLIPRP2, PPT1, PRCP, PSMB4, PTPN7, S100A2, SAA2, SBDS, SCUBE3, SECTM1, SH3GLB2, SIAE, SIGLEC5, SNPH, SNUPN, ST6GALNAC6, TAX1BP3, TBCB, TIMD4, TNFAIP6, TNFSF15, TPST2, TREML1, UAP1, UROS

Column: 5566180.f1.pdf-47-SIGLEC5
Genes (77): ABHD10, ACBD7, ACP5, AGER, AKR1D1, ALDH3B1, ALOX15B, APOL1, ASL, B3GLCT, BST1, C1QC, CBR1, CCL16, CCM2, CLIC5, COLEC11, COMT, CREB3L4, CST5, DNAJB4, EDAR, EPHB6, EVL, FCN3, FCRLB, FGFR3, GAS6, GFUS, GGPS1, GPNMB, HOMER2, IBSP, IFNGR1, IL17RD, IL18R1, ISG15, KLK10, KLK11, LAMC2, LCP1, LGALS3BP, LGMN, MANEA, MANSC1, MAPK12, MATN4, MCF2L, MTHFD1, NLGN1, NLGN2, PDGFRL, PEAR1, PGM1, PI3, PKDCC, PLAU, PLOD2, PRXL2A, PSG7, SAA4, SERPINA11, SERPIND1, SLAMF7, SPINK4, STX8, THYN1, TINAGL1, TMEM9, TREM1, TSG101, TXNDC12, TYRO3, UBE2N, VAT1, VTN, WIF1

Column: 5566180.f1.pdf-48-Vaspin
Genes (42): ACVRL1, ANXA11, ARRB1, BDH2, BPI, CEMIP2, CLINT1, COMP, CREG1, DEFA5, DHX58, EHBP1, FABP2, FAM3B, FGR, FOLR3, FUT5, GREM1, INSR, IRF2, LRIG1, LSAMP, LTBP4, MDGA1, MUC16, NET1, NEU1, NPTX1, PCSK2, PDK1, PIGR, PKP2, ROBO2, S100A6, S100A7, SIRPG, SOD3, UBE2F, UST, VOPP1, WFDC1, WWOX

Column: 5566180.f1.pdf-48-SERPINA12
Genes (77): ACAT2, ACVRL1, ADAM23, ANXA11, ANXA5, APOBEC3G, ARB2A, ARRB1, BDH2, BPI, CCL23, CEMIP2, CHMP2B, CLINT1, COMP, CREG1, CRTAC1, CYRIB, DEFA5, DHX58, EHBP1, ENTPD6, EPHA2, FABP2, FAM3B, FGR, FN1, FOLR3, FUT5, GABARAPL2, IFI16, IFNAR1, IL17RA, INSR, IRF2, KPNA2, KPNA6, KRT5, LILRA2, LRIG1, LSAMP, LTBP4, MDGA1, MDH1, MTRF1L, MUC16, NME4, NMRAL1, NPTX1, NTN1, OXT, PCBD2, PCSK2, PDK1, PIGR, PKP2, PLXNC1, ROBO2, S100A6, S100A7, SEMA5A, SERPINB13, SHANK3, SIRPG, SOD3, SPINK2, SWAP70, TMEM106B, TMEM132D, TPSAB1, UBE2F, UST, VEGFC, VOPP1, VSIR, WFDC1, WWOX

Column: 5566180.f1.pdf-49-LEPR
Genes (76): ACADSB, ACBD6, ADSS1, AFM, ARHGAP45, B4GALT6, BDNF, BPIFB1, CBR3, CCDC126, CCN3, CD68, CDON, CFHR4, CHAD, CLMP, CMBL, CNTFR, CSF2RB, CXCL11, DBI, DSCAM, ECI1, EGFR, EPHA10, FLT1, FSTL3, GCA, GCLM, GSTM1, GSTT2B, HABP4, HAPLN1, HBEGF, HPSE, IDI1, ITGA2, KLK14, KLK8, LILRB5, LINGO1, LYVE1, MANSC4, MAP2K3, MMP12, MPST, MTHFS, MUSK, NDRG3, NT5C, NT5C3A, OMG, PIP4K2A, PLEKHA1, PLG, POLI, PPIC, PPIE, PRTN3, PTEN, RAB1A, REG1B, SH3BGRL3, SIGLEC7, SMPD1, SORD, ST13, STAMBPL1, STAT6, STIM1, SULT1A3, TAFA5, TNC, TNFRSF11B, VIT, VTA1

Column: 5566180.f1.pdf-50-TPP1_1
Genes (77): ADAMTS5, ADPRS, ALDOB, APOH, CA13, CCDC50, CCL15, CCL17, CD55, CNTN1, COL2A1, COLEC10, CRH, CRP, CSF1R, DAPK2, DCTD, DNAJB12, DOC2B, DPT, FAH, FAS, FCGR2B, FER, FGFBP1, FGFBP3, GLRX3, GOLM1, GPC1, GSTZ1, GXYLT1, GZMK, HS6ST3, INHBA, LOXL3, MAGI2, MAN1A2, MAPK13, MAPK9, MIA, MMAB, MMP8, MSR1, MTHFD2, MYOC, NAGPA, NDST1, NMB, NMT2, NT5C3B, PAM, PLXNA4, PROS1, PRSS8, PTPRJ, PTPRU, RFK, RPS6KA1, RTN4IP1, SELENOW, SEMA4D, SERPINA10, SERPINB8, SIGLEC12, SIGLEC14, SLITRK1, SMAD1, SPINK7, TEPSIN, TG, TGM2, TGM4, TLR2, TNXB, TPSB2, UBLCP1, YWHAB

Column: 5566180.f1.pdf-51-B3GNT2
Genes (77): ACAA1, ADH1B, ALPG, ANXA1, APOF, APP, BIN1, C1QTNF5, C1RL, C5, CADM1, CCL7, CD58, CDKN1B, CHRD, CPQ, CRYBB1, CSRP1, CST2, CST7, CTSV, DKK3, DTD1, EGFLAM, EMILIN3, ENPEP, ERLEC1, FCN2, FKBP1B, GFER, GP5, GP6, HGD, HPGDS, HS6ST1, HTRA1, IDH1, IDO1, IGFALS, IL16, IRAG1, ITLN1, LIPN, LRP11, LRRC4C, NID1, NIT2, NT5DC3, OLA1, OPCML, PARP1, PDCD5, PDGFA, PDGFD, PDIA5, PHPT1, PIANP, PLCG1, PLD3, POMC, PSAP, PSAT1, QDPR, RALB, RCN1, SEPTIN11, SERPINA1, SEZ6L, SIGLEC6, SLPI, SPART, TNFSF8, UBXN2B, UGT1A6, UNC5B, VWF, WFIKKN1

Column: 5566180.f1.pdf-52-WBP2_1
Genes (77): ACADM, ADAM22, ALDH6A1, BMPER, CCL18, CD109, CD300C, CEACAM8, CHGB, CHST4, CHST9, COLGALT1, CPB1, CTSO, CXCL6, DAPP1, DCTPP1, DEFB104A, DTX3L, EPB41, EPHA5, ESM1, F11, F13B, FAM234B, FBLN1, FCGR3B, FCRL4, FGF23, FUT3, GDI2, GLIPR1, GREM2, HBZ, HMBS, IL20RA, IL27RA, KIR2DL3, KYNU, LUM, MAPK8, MFAP2, MSMP, NAGK, NANS, NEK7, NFASC, NHEJ1, NID2, NMRK1, NPW, NRP2, NTN4, PAICS, PARK7, PCDH9, PCOLCE, PCSK7, PDE5A, PELO, PFKM, POGLUT1, PRKCSH, PRSS2, PSMD9, PTGR1, RNASET2, S100A12, SERPINB1, SERPINC1, SMAP1, STARD5, TNFSF12, TPM4, TRIM3, UGDH, ZG16B

Column: 5566180.f1.pdf-53-FAHD1
Genes (39): ALDH2, BOLA3, C1QL1, CHL1, CTRB2, DLL4, ENPP5, ENPP7, FAIM, FAM3D, FCRL6, GDF15, HYAL1, IDUA, IGFBP4, IGFBP7, IL22, LEAP2, MSMB, MXRA7, MYOM2, NPTX2, NPTXR, PATE4, PDCD6, PENK, PPCS, PRG3, PRSS3, PTGES2, RET, RETN, ROR1, SERPINB4, SFTPB, SPINK1, TREM2, TWSG1, UXS1

Column: 5566180.f1.pdf-53-FAHD1_1
Genes (77): ACY1, ADH1C, ALDH2, ANG, ANTXR2, APOC1, APOM, ARPC1B, BOLA3, C1QL1, C1orf56, CD14, CDH5, CHL1, CLEC12A, CRIPTO, CTRB2, CXCL12, CYB5A, CYB5R2, DLL4, DNAJC10, EIF2B1, ENG, ENPP5, ENPP7, FAIM, FAM3D, FCGR2A, FCRL6, FGG, GDF15, GLUL, HEXIM1, HJV, HS3ST3B1, HYAL1, ICAM5, IDUA, IGFBP4, IGFBP7, IL10RB, IL12RB1, IL22, JAG1, KNG1, LEAP2, LGALS4, MSMB, MXRA7, MYOM2, NOTCH3, NPTX2, NPTXR, NTRK2, PATE4, PDCD6, PENK, POGLUT3, PPCS, PRG3, PRSS3, PTGES2, RET, RETN, ROR1, SEPSECS, SERPINB4, SFTPB, SPINK1, SRL, ST3GAL1, TNFRSF1A, TREM2, TWSG1, UXS1, VEGFA

Column: 5566180.f1.pdf-54-MAPKAPK2
Genes (77): A1BG, ADM2, AKR7A2, ALDH1A1, AMIGO2, APOA5, ASIP, ASPH, BPNT1, C1QTNF3, CALCOCO2, CASS4, CBLIF, CDH17, CHGA, CLSTN1, COL6A3, CPB2, CPNE1, CTSE, DLL1, DNAJB11, DPEP1, ESD, FAM171A1, FAM20A, FGL1, FMOD, GALNT13, GHR, GLIPR2, GLO1, GNRH2, GSTP1, H6PD, HDGFL3, HP, ICOSLG, ISLR2, ISOC1, LILRB1, LILRB2, LRP4, MAN2B2, MX1, NME2, NTF3, OLFM1, PDE4A, PF4V1, PGLYRP3, PIK3CG, PILRA, PKM, PLEKHA7, PMVK, PPA2, PRDX6, RAB22A, RNASE3, RTN4R, RTP4, S100A16, SDF2, SGK3, SHMT1, SORCS1, SPINT3, SRGN, ST8SIA6, TALDO1, TCN1, TCN2, TFRC, UBE2C, UROD, XRCC4

Column: 5566180.f1.pdf-55-DCXR_1
Genes (76): ABLIM3, ACADVL, ADGRE5, ADGRF5, ANGPTL4, ANXA2, B3GAT3, BCAN, BMP7, BTNL8, CCDC134, CD160, CFHR2, CFHR5, CLEC1B, COL11A2, COL15A1, CRLF1, CX3CL1, CYB5D2, DNAJB1, ECH1, ECI2, ENDOU, ENO3, ENPP2, F5, FAS, FCN2, FHIT, FKBP4, FUT8, GALNT16, GNMT, GNPTG, GRAP2, GSTM3, HAPLN4, HEBP1, HSF1, HSPA13, IGF2R, IVD, KIT, KRT1, LRP10, MGAT4B, MGP, MMP19, NADK, NAXE, NELL1, NTRK3, NUDT9, PDCD6IP, PDHX, PGLYRP2, PLAT, PLG, PLXNA1, PNLIPRP1, PPP2R5A, PTK7, PTN, RGMA, RGMB, SERPINA3, SHBG, SNCA, SPINK5, SPOCK3, TESC, TLL1, TNFRSF19, TNFSF14, TRIO

Column: 5566180.f1.pdf-56-ITIH2
Genes (76): ACAT1, ADAM9, AGRN, AGRP, ARSK, ASF1A, ATOX1, B4GALT2, C6, CBL, CCL23, CCL5, CCN5, CCS, CD300A, CD7, CHST15, CPXM1, CRYZ, CST6, DBNL, DLK1, DSG2, ETFA, EVA1C, FASN, FGL2, FKBP7, FOLH1, FSTL1, GCKR, GFRA2, GUK1, HHIP, IGFBP3, IGFBP5, IGLL1, IL11RA, INSL5, ITPA, KYAT3, LANCL1, LBP, LTF, MAP2K1, MASP1, MFGE8, MICB, MRC1, NCAM2, NCF1, NUDT12, PCOLCE2, PEX14, PKLR, PMEL, PMM2, POFUT3, PRSS22, PSMB1, RBP4, RNASE4, SELP, SPARCL1, SPON1, SVEP1, TCL1A, TFPI, THBS1, TIRAP, TNFRSF17, TNFSF13B, TSTD1, USP8, VSIR, ZYX

Column: 5566180.f1.pdf-57-AASDHPPT
Genes (77): ACYP2, ADIPOQ, AIF1L, AK1, AMY2B, ANGPTL3, APOB, ART4, ATF6B, BID, BPNT2, CALB2, CD248, CD5L, CD8A, CFB, CFHR1, CHST12, CKMT1A, CLSTN2, COL3A1, COL6A3, CPM, CRHBP, CSGALNACT2, CST3, CTSS, DECR2, DEFB4A, DKKL1, EGF, ELMO1, ENPP6, EPHA1, EPHB2, F10, FAM171B, FBP2, GLRX2, GPCPD1, GPD1, GSR, HADH, HGF, IFIT3, IL33R, KNG1, KRT20, LIFR, LILRA5, LRRC15, LRRTM4, NT5C2, NTM, OLR1, PDXK, PECR, PGLYRP1, POLM, PRSS27, PYY, RBM17, RNPEP, RRAS2, SCGB3A1, SCO2, SELENOM, SERPINA9, SIGLEC9, SPATA20, SVEP1, TFF2, TGFBI, THG1L, TSSC4, TXNDC5, VWA1

Column: 5566180.f1.pdf-58-ARL4D_1
Genes (77): ADH6, ALB, ARFIP1, B3GNT8, C3, C7, CA1, CCL11, CD36, CDNF, CFI, CFL2, CLEC4G, CLN5, CNDP1, CNTN4, CRABP2, DNAJB9, DPEP2, DSC2, ECM1, ENGASE, ENO2, ENTPD1, FABP1, FAM151A, FGF2, FOLR2, GALP, GC, GLB1, GNPDA1, GP1BA, GREM1, GSTO1, HAVCR2, IGFBP6, IL17B, INPP5B, KIRREL2, LGALSL, LZIC, MCL1, MMP10, MPPED2, MRC2, MST1, MYG1, NBL1, OLFM2, OSMR, PARVA, PCBD1, PDCD1LG2, PDGFRB, PSG3, PTGFRN, PTHLH, QPCTL, RAP1GDS1, RECQL, REG3A, RIPK2, RPN1, RSPO3, SCGN, SDF2L1, SEMA3E, SEMA6A, SERPINA5, SERPINE2, SULT2A1, TGFBR3, THBS3, TXNDC15, UNC5D, ZFAND1

Column: 5566180.f1.pdf-59-TMEM132B
Genes (77): ADH7, ALKBH3, APOA4, ARG1, ARL3, ARSB, B4GALT7, BCAM, CA8, CD200R1, CHI3L2, CNTN5, COL6A1, CPZ, CRTAM, DDT, DLK2, DPP7, DYNLL2, ENTPD5, EPHB4, ERO1B, F7, FAM3B, FBP1, FCRL1, GMDS, GSTM4, HEXB, HSP90B1, IGF1R, IL1RAP, IL22RA2, IL36R, IRAK4, KLKB1, LAG3, LAYN, LY75, MANF, MAPK3, MYZAP, NEO1, NETO1, NUDT2, OBP2B, PCSK9, PLA2G12B, PLA2G2A, PLTP, PNLIP, PNP, PPP1R14A, PTGDS, RARRES1, RCAN1, RNASE1, RNASE2, RPIA, SARS2, SCUBE1, SERPINA4, SERPINF1, SFTPD, SLITRK3, TAC1, TF, TIMP2, TLE5, TMEM190, TNFAIP8, TNFRSF21, TRDMT1, TREML2, VASN, VEGFA, VWC2

Column: 5566180.f1.pdf-60-GMPR2_1
Genes (77): ADH1A, ALAD, ANGPT1, APLP2, ATP1B2, BOLA1, BPGM, C1S, CA10, CAPN2, CAT, CBLN1, CCL14, CCL25, CFD, CINP, CLEC3B, CNRIP1, CR2, CRADD, CROT, CTSH, DECR1, DNPH1, DPY30, ERAP1, ESAM, FSTL5, GFRAL, GZMM, HMGCS2, HMOX1, HPCAL1, IGDCC4, IHH, IL6R, INHBC, LGALS2, LIMA1, LMAN2, LPO, LY9, MFAP2, MVD, MZB1, NCR1, NDE1, NEGR1, NRXN3, NSF, NT5E, NTNG1, PCDH10, PCYOX1, PGD, PNKP, POR, PTPRS, RAD23B, RMDN1, ROR2, RRM2B, RSPO1, SCIN, SELL, SEMA6B, SERPINB5, SH3BGRL2, SIRPA, SPON2, SUB1, TCN2, THBS4, THSD1, TPST1, USP15, VAV1

Column: 5566180.f1.pdf-61-EDIL3
Genes (41): APOL3, ASGR1, ATXN3, BPHL, BTC, C2, CD177, CD72, CETN3, CHKB, COCH, DLK1, EGLN1, FLRT2, GIP, GKN2, GPN1, GPT, HAVCR1, HIBCH, LECT2, MANBA, MARK3, MAX, MMP7, MMP9, NEGR1, NOTUM, PLOD3, PSG5, PTGR3, RARRES2, RGS18, RIGI, RSPO3, SLIT2, SPARC, SPINT2, SUMO3, TFF3, TIMP3

Column: 5566180.f1.pdf-61-EDIL3_1
Genes (77): AHSG, APCS, APOL3, ASGR1, ATXN3, BCHE, BPHL, BTC, C2, C3, CACNA2D3, CD177, CD33, CD72, CETN3, CHKB, COCH, COL6A2, DLK1, DNAJB6, EGLN1, F2, FLRT2, GIP, GKN2, GPN1, GPT, HAVCR1, HIBCH, IL2RB, INHBB, KIAA1549L, KL, LECT2, LHB, LILRA4, LMAN2L, MANBA, MARK3, MAX, MESD, MGAT4C, MMP7, MMP9, MYBPC1, NEGR1, NOTUM, OLFML3, PLOD3, PRSS57, PSG5, PTGR3, PTPN9, PZP, RARRES2, RGS18, RIDA, RIGI, RNASE6, RSPO3, SEMA7A, SERPINH1, SIRPB1, SLIT2, SLITRK6, SPARC, SPINT2, SPP1, STAMBP, STC1, SUMO3, TFF3, TIMP3, TLR1, TMEM132A, TMEM132C, XXYLT1

Column: 5566180.f1.pdf-62-SERPINF2
Genes (77): ADH4, AP1G2, APOC3, ATRN, BTD, C1orf198, C4BPA, C5, CA3, CEL, CFH, CHRDL2, CHST11, CNN1, CXCL12, DDOST, DKK1, DNAJC17, DNER, DUT, ECHS1, FAP, FH, FIS1, FN1, GPX7, GRAMD1C, HDHD3, HP, ICAM5, IGFBP1, IL1R2, IL1RN, ITIH4, LACRT, LARGE1, LGALS9, LGR5, LILRB3, LRP12, LRPAP1, MAN1C1, MCEE, METTL24, MGAT2, MLN, MMP1, MMP16, MMP2, NAPG, NPL, PAWR, PLEK, PLXNB2, POFUT1, PPIL1, PRKCB, PROC, PSG4, RAB6B, REG3G, REG4, SAT2, SMOC1, SMPDL3A, SNAP29, SPINK6, TEC, TFF1, TGM3, TNFRSF1B, UNC5C, VIM, VWA2, WARS1, WFIKKN2, XPNPEP1

Column: 5566180.f1.pdf-63-CD48_1
Genes (77): A4GNT, ACE, ADA2, ADAMTSL1, AGFG1, AKR1C4, ANXA4, ARHGAP25, ASPN, BTN3A3, CALCB, CBLN4, CCL21, CD200, CD86, COL1A1, CP, CRELD1, CRISP2, CST4, CTSD, CXCL10, DEF6, DMKN, DNAJB14, DTD2, FAM177A1, FETUB, FJX1, FLRT3, FOXO3, FSTL4, FTCD, GGH, GLCE, GMPR, GNPNAT1, GPNMB, GSN, GZMA, GZMB, HSPG2, HTATIP2, IFNLR1, IGFBP2, IL5RA, JUND, LAP3, MAPRE1, METAP1, NAAA, NAP1L4, NOG, PDLIM1, PILRA, PLA2G7, PLAUR, PLXND1, POSTN, PPA1, PREP, PSG9, REG1A, RPE, SCARA5, SCARF1, SCG3, SELE, SEMA3C, SFRP1, SMOC2, SNX8, STX7, SYK, TRIL, UGT1A1, VPS26A

Column: 5566180.f1.pdf-64-FKBP2_1
Genes (77): ACOT13, ACP6, ADAMTSL2, AKR1A1, AKR1C3, ANGPT2, APRT, ARF4, ARSA, ASRGL1, BLVRB, BRSK2, C8G, CAMK2D, CD274, CLEC11A, CMPK1, COL10A1, COL9A1, CPA4, CPN2, CRNN, CTRB1, CTSB, CTSF, DNAJC30, DUSP28, EBI3, EPHA4, FCER2, FCRL3, FRZB, GAA, GAS1, GBP1, GOLM1, GPC5, GUCA2B, HOPX, HSPB1, IDI2, IL6ST, IL7R, IRF3, ITIH3, KLB, KLK13, LAP3, LCN1, LCN2, LGR4, LYPLAL1, MATN3, MBL2, NCAN, NPPB, NTM, NUCB1, PDLIM4, PGLS, PIP, PLAAT2, PLCG2, PPP1R1A, RAB31, REN, RHOC, RRM1, SCT, SELPLG, SEMA4C, SRA1, STAT3, SYK, TFPI2, TNFAIP3, TTL

Column: 5566180.f1.pdf-65-C1QL1
Genes (77): A2M, ABL2, ADH1B, ADK, ADM2, AKR7A2, ALB, ARAF, ARSK, BCAT2, BCL10, CACNA2D3, CALCOCO2, CCN3, CDH17, CDON, CFL2, CINP, CLC, CLMP, COL10A1, COL6A2, COLEC11, COX7A2L, CSRP1, CTSS, DBI, DEFB110, DERL1, DLK2, EPHB6, EXOSC8, EXTL2, F2, FAM171B, FGFR3, GALNT16, GLB1, GMPR2, GRAP, GUCA1A, HINT1, HSPB6, IRAG1, ITM2C, KLC1, KRT1, LAMC2, LCT, LY75, LYPLAL1, MMP1, MSMB, NME2, NSF, OAF, PAPSS1, PARVA, PCNP, PPARGC1A, PTGR1, RBP1, RIDA, RSPO4, SCN2B, SIGLEC5, SLAMF6, SMURF1, SNX1, ST8SIA6, SYK, TFRC, TGFBR3, TIMP4, TLR3, UBXN2B, VSIR

Column: 5566180.f1.pdf-66-CDHR5
Genes (77): AGA, ARG1, ATOX1, C1GALT1C1, C1QTNF9, C1orf56, CCDC126, CCL18, CHGB, CHRD, CLEC11A, CLEC4M, COL6A3, CPB1, CPB2, CSRP3, DARS2, DEPP1, DKK1, DNAJB14, DNAJB4, DPYSL3, EPHB1, ERP44, FAM174A, FKBP1B, FOLR1, FOXJ2, GKN2, GLRX3, GPN1, H6PD, HADH, HBEGF, HEXIM1, HTN1, ICAM5, IDI2, IFI16, IL10RB, IL20RB, IMPDH1, KIR2DL4, KLK7, LAG3, LYPD3, MAP2K1, MAPK13, MX1, NAGK, NELL2, NQO2, OLR1, PGK2, PGM1, POMGNT2, POR, PPA2, PRSS8, PTH2, RGS19, SDCBP, SERPIND1, SIGLEC6, SLIT3, SNX8, SULT2A1, SYT8, THSD1, TMEFF1, TNNI2, TOR1AIP1, TTL, TXNDC15, UBASH3B, UGT1A6, UNC5B

Column: 5566180.f1.pdf-67-RRM2B
Genes (77): AAGAB, ACBD7, AMY2A, ATF6B, BTN3A3, C1orf198, CA10, CBL, CCL5, CDH11, COL6A1, COLEC12, CSF1R, CSGALNACT2, CYB5D2, DDR2, DNAJC10, DVL2, FABP2, FAM234B, FCRLB, FREY1, GFER, GLCE, GP5, GPNMB, HS3ST3B1, IFNGR1, IFNL3, IL17RA, INSR, ITLN1, KISS1, LAYN, LILRA6, LRRN1, LYZ, MAPRE2, MCL1, MST1, MYL3, MYOC, NAP1L4, NDE1, NMB, NMI, NMT2, NOTUM, NPNT, PCDHGA10, PELO, PLOD2, POGLUT1, PPIL1, PPP3R1, PSAP, RELT, REXO2, RIPK2, SFRP4, SH2D1B, SLC30A5, SMTN, SNRPB2, SOD2, STAR, SYK, TPSAB1, TRIL, TRIO, UBE2N, VSIR, VWC2, WNT5A, XRCC4, YBX2, ZFAND1

Column: 5566180.f1.pdf-68-GABARAP
Genes (77): A4GALT, AKR1C3, ALDH3B1, ALKBH3, AZGP1, B4GALT7, BCL2A1, BPIFA2, CCL14, CD55, CD7, CD86, CD8A, CHGA, CNTFR, CXCL11, DAPK1, DEFB1, DHFR, DKK3, DSG2, EGLN1, ENO3, ENPP2, F10, FAM171A1, FASN, FBP1, FCRL6, FLT4, GMDS, GNPNAT1, GSTP1, HBZ, HPX, IL27RA, IL2RB, ITGB7, LANCL1, LCN2, LILRA5, LRP11, MANSC1, MARK3, MBL2, NMRAL1, NRBP1, NUDCD3, OVCA2, PCDHAC1, PECR, PFKM, PHGDH, PKLR, PNP, PRKCB, PRL, RAD23B, RAD51, REG3A, RRM1, S100A6, SELL, SERPINA12, SERPINA7, SLITRK4, STOML2, STXBP6, SULT4A1, TEX29, THPO, TMEM230, UROS, VIM, VPS26A, VWA2, YBX1

Column: 5566180.f1.pdf-69-MAP4K1
Genes (77): ADAMTS13, AKR1A1, APOF, ARF4, ARHGAP1, ARRB1, ARTN, BCAN, BCHE, BMP1, C5orf46, CA13, CCM2, CEACAM8, CFD, CLEC11A, CLEC4C, COMT, COX6C, CRIPTO, DNAJA4, DNAJB12, EDN3, EPHA1, ERAP1, FAM151A, FCGR3A, GAA, GPNMB, HERPUD2, HMBS, HS6ST2, HTATIP2, IFIT3, IGSF8, ING4, KIR2DL3, LDLRAP1, LY9, MAGEA10, MESD, MICB, MMP8, NCAM1, NLGN1, NOTCH1, NR1D1, NUCB1, OMD, PDCD6, PDCD6IP, PDGFRB, PDK1, POGLUT2, PSG4, PSMD9, PTPRU, SELENOW, SERPINC1, SGK3, SIGLEC14, SLITRK5, SMAD1, SMNDC1, SOD3, SPINK6, TBCA, TCN2, TES, TIGIT, TINAGL1, TMED10, TOR1AIP1, TOX3, UCMA, VNN2, VTA1

Column: 5566180.f1.pdf-70-KNG1
Genes (77): ACP2, ADGRF5, AFM, AIFM1, AMY1A, ANK2, ANOS1, APMAP, ASB9, B3GNT2, B4GALT1, BOLA1, C9, CAPZA1, CCL17, CD200R1, CDNF, CPN2, CRABP2, CSAG1, CUL3, DCLK1, DYNLRB1, ECI2, EGFL6, ENOX2, EPO, FGF19, FN1, FOXG1, FSTL5, FTCD, GAS1, GSTM3, HEXIM2, IGFBP3, IL12B, IL33R, ITPRIPL1, KLK10, LAD1, LGR4, LILRB2, LRRTM2, MTRF1L, NAXE, NFASC, NOG, NTN4, NTRK3, PAK6, PAM, PCBD2, PCOLCE, POFUT3, PRCP, PROS1, PSMA7, PSME2, RNASE3, SCP2D1, SDF2, SELE, SEMA4C, SERPINB5, SPRN, SSB, STAMBP, TBCB, TIE1, TIMP1, TMEM9, TPP1, UPP1, USP8, VEGFD, VTN

Column: 5566180.f1.pdf-71-POGLUT3
Genes (77): ADAM11, ADI1, ALDH5A1, ANXA11, ANXA5, ARHGAP25, BGN, C6orf58, CAMK1, CD209, CFB, CFH, CLPSL1, CNMD, COL1A1, COL28A1, COL2A1, CPLX2, CR1, CREBBP, DAPK2, DSC2, DTD2, DYNLL2, ECI1, FAF2, GLUL, GUSB, HAVCR2, IDS, IGLON5, IL11RA, IL17RD, JUND, KCNAB2, KERA, KLK13, KPNA2, KPNA6, KREMEN1, KRT5, LEPR, LINGO1, LRRC32, MAP1LC3B, MGAT2, PDGFD, PI3, PRDX6, PREP, PRG3, PSAPL1, RAP1GDS1, RETN, RPS7, SCG3, SCIN, SFTPB, SNCA, SORCS1, SVEP1, TBC1D5, TCN2, TFF3, TIMD4, TMPRSS6, TMUB2, TMX3, TPST1, TREM2, TSG101, TTN, TYRO3, UCN3, UROD, VEGFA, VTI1A

Column: 5566180.f1.pdf-72-SPA11
Genes (39): ADAMTS5, ALDH2, ASGR1, ASPH, BDH2, BPNT2, CCL19, CD72, DBNL, DGKB, DKK2, DPY30, DTX3L, EPHA7, ETS2, FGF23, GATM, GRHPR, GSTM4, HDAC2, HIBCH, INHBC, ISLR2, KITLG, KYAT3, LIMA1, LIPN, MFAP2, NCF1, NPLOC4, NPTXR, PATE4, PMM1, PPIE, PTPRD, RAB3D, RASA1, RSPO3, WFDC2

Column: 5566180.f1.pdf-72-SERPINA11
Genes (76): AASDHPPT, ACAN, ADAMTS5, ALDH2, ANG, ASGR1, ASL, ASPH, BDH2, BPNT2, C3, CBLIF, CCL19, CCL22, CD72, CDKN1B, CHST12, COL20A1, CRISPLD2, CST1, CTSF, DBNL, DDT, DGKB, DKK2, DPY30, DTX3L, EPHA7, ETS2, FAS, FGF23, FGFR2, GATM, GRHPR, GSTM4, HDAC2, HIBCH, IGFLR1, INHBC, ISLR2, ITIH1, KITLG, KYAT3, LGALS4, LIMA1, LIPN, MFAP2, MSR1, NCF1, NPLOC4, NPTXR, NRAS, NUDT2, PARP1, PATE4, PEX14, PLXND1, PMM1, PPIE, PRSS1, PSMB1, PTPRD, RAB3D, RASA1, RSPO3, SEMA5A, SEMA7A, SEPSECS, SERPINA4, SIGLEC7, SMIM9, SRL, STARD5, TAX1BP3, WARS1, WFDC2

Column: 5566180.f1.pdf-73-DCP1A_1
Genes (77): ABLIM3, ADAM23, ADH4, ADPRS, AGER, ALPG, APOA1, ASPN, CAST, CCS, CD5, CD68, CHIT1, CLIC5, COL18A1, COL9A1, CRHBP, CTRB2, DCTN2, DEFB121, DMKN, ENPEP, ESS2, EVA1C, F10, FAP, FGR, FHIT, FOLH1, GEM, GFRA1, GP6, GPX7, GSR, GUCA2B, HEXB, INHBC, KIR2DL5A, KLK14, LEFTY2, LILRB1, LRP11, LYVE1, MB, MET, MRPL33, MZB1, NET1, NME4, NNMT, NQO1, NUDT12, OBP2B, PAICS, PFDN5, PGLYRP2, PLXNA4, POLE3, POMC, PTP4A1, RCN3, ROR2, SAA1, SEMA6B, SFRP1, SIRT3, SNAP25, STX2, SUN5, TALDO1, TCEA2, TFF1, TTC9B, VCAM1, WFIKKN1, WWOX, ZYX

Column: 5566180.f1.pdf-74-FJX1_1
Genes (77): ADA2, AKR7A3, ALCAM, APOA4, APP, BAG2, BATF, BPNT1, C1R, CACYBP, CCDC80, CCN5, CD33, CFI, COMP, CYB5R3, DAG1, DLK1, DTYMK, EGFR, EPB41L1, ERO1B, FTMT, GDF5, GHRL, GLIPR1, GNLY, GOLM2, HSF1, HSPA13, HTRA1, IGFBP5, IGFBP7, IL15RA, KRT20, MAP2K2, MMAB, MTHFD2, MYBPC1, NCAM2, NDST1, NEGR1, NRXN3, NTS, OLFM3, PARP1, PAWR, PILRA, PLA2G2A, PLG, PLXNB2, POLM, PPP1R14A, PRSS27, PTGFRN, PYY, RAB27A, RAD51D, RARRES2, RNASE1, S100A14, SCUBE3, SERPINA10, SIAE, SLITRK6, SMPDL3A, SPARC, TLR5, TMEM106B, TMEM132A, TMEM9, TNFSF14, TSSC4, TSTD1, TXNDC12, UAP1, VASN

Column: 5566180.f1.pdf-75-GLRX2_1
Genes (76): ACVRL1, ADAM19, ANGPTL1, ANGPTL3, APOB, ARHGAP36, ARID1A, BRSK2, CA6, CA9, CCL23, CD48, CEL, CHI3L1, CLGN, COL3A1, CPM, CPXM1, EFNB2, EIF2B1, EPHA4, ERN1, EVL, FSTL3, GC, GLTPD2, GNRH2, GRB2, GREM2, GUK1, HAPLN4, HAVCR1, HHIP, IBSP, IDH1, IGDCC4, IL1RAP, IL6R, IL6ST, JTB, KIAA2013, KIFBP, LANCL2, LCN1, LIFR, MANEA, MDGA1, MDGA2, MMP10, MMP19, NDRG3, NUDT9, PGLS, PGM2, PLAAT2, PLXNC1, POSTN, PPID, PRXL2A, PTHLH, PTPRS, RAB26, RELL2, RGMB, RSPO3, S100A13, SEMA4A, SERPINA5, SPHK1, SPINK9, SPP1, SRI, TEPSIN, TGFBI, TNR, YWHAB
